Paper: PMC5131436
Gene lists read by software from the paper's tables and supplementary files (Rummagene). Names were converted to human gene symbols, whatever the organism studied; row order is not kept.

Column: 41021_2016_Article_51.nxml--Unnamed_1
Caption: the knockdowns of DNA pols η and ζ, and REV1 by siRNAs in human **2**  Expected functions of cellular proteins related to dGOTP-induced mutationpol ηpol ζREV1MUTYHMTH1MTH2NUDT5
Genes (5): NUDT5 MUTYH NUDT1 NUDT15 REV1
